Paper: PMC12284374 (part 1 of 4)
Source: Rummagene, which extracts columns of genes from supplementary tables. Genes are given as human symbols even where the study used another organism, and not in the table's order.

Column: mmc3.xlsx-Table_S3-Unnamed_11
Genes (2395): PTPN4, CUL5, TOMM40L, ACAA1, SIAH3, RAB24, SAAL1, RCE1, HACD3, NUCB2, ZFYVE26, RAD51B, PZP, PARN, PDGFD, SLF1, PYHIN1, IKZF1, SEC24B, SYNPR, RPL38, ZNF461, ZNF292, F2R, RPS11, DYM, SMARCC1, PCSK7, ERO1B, PEX7, PLRG1, BTBD6, SERTAD1, SLC25A25, PDE6B, NPIPA7, R3HDM2, TNRC6B, C2orf69, SNRK, PTH2, TMEM107, SKP1, RHOT1, PCNX1, PATJ, SYTL3, LRTOMT, TLCD1, NDRG1, RABL6, FANCL, STK17B, SIK2, PHTF1, KDM2A, NPIPB4, SRBD1, HINT1, ZNF608, CXCL2, GPSM1, ZDHHC2, PSMA4, SORCS1, NDUFB8, CYCS, BBX, CDKL4, KIT, TCAF2, ANKRD44, PA2G4, FBXO32, YIPF6, TTC39C, RAB37, TTI2, CWF19L1, SPATA1, FBXO5, RNF181, NDUFC1, VRK2, ZFAT, ATP5F1E, CAMK2D, ST13, EEIG2, SLC25A3, UBE2B, ORAI1, NDUFB1, FOXP1, DFFB, SPATS2, GPA33, SRP19, RAB18, IL6, FOXO3, CDA, MSH6, RPL13A, GPR183, TEX264, DDX60L, NIBAN1, MSC, ZNF724, ELP2, EVI2A, VTI1A, BUD31, PSMB2, NSMCE4A, ARRDC2, MAT2B, EIF3D, PUM1, ZC3H15, CFLAR, H2AC8, TSEN54, DEPDC5, DOCK8, FOXN3, MPP7, ICAM1, NPC1, PFDN1, SGMS1, SIAH1, PRH1, RNF157, CLSTN1, RC3H1, KIF27, DNAJA2, HYI, H2AC14, RNF4, RNF2, SNRPC, AFF3, UBN2, UBL5, IFNG, SLC2A9, PRKRIP1, MBNL2, SLC2A13, PRKCB, IL4I1, COL18A1, TAF15, RPL13, EPC2, CTBP2, DHX38, ARAP2, PIK3C2A, RBBP5, FHIP2B, TLR3, WDR27, IKZF2, LRBA, RPL21, BANF1, CD44, ZNF148, PMM1, KCNAB2, CEP57L1, ARHGAP4, ALK, CDK14, SKI, CRADD, EMD, SLC9A6, GMDS, LRRC8D, ZNF41, ATPAF2, RAB6A, GLB1L3, SLC3A2, BOD1L1, SMG6, NCOA2, PTER, ZMYND19, STARD9, NDUFAF7, UBE4B, UBXN7, DDOST, MLLT10, PADI2, OST4, IFRD1, DIS3L2, EGLN1, SAMSN1, BSDC1, RPS25, PEBP1, BMPR2, MERTK, FASLG, MARK3, PCTP, RPL34, COL27A1, IGIP, PPP5C, RPS4Y1, PRSS27, STK4, SNX13, POGZ, ZNF234, STAT3, PPP2R5C, WDTC1, GALNT4, GNA13, A2M, KAT2B, ASPH, MGAT4C, ANTXR2, ERGIC3, ATRX, SLC19A2, ZFP36, SKAP2, PRIM2, TWIST1, TMEM131, NBAS, PRADC1, HERC2, ZNF611, MPRIP, LY9, SLC44A1, ADIPOR2, ADRM1, CENPO, SNURF, STXBP5, HACE1, YLPM1, GZMA, MAPK6, URI1, KLF6, REP15, MAN2A1, LONP2, GALNT1, STAT4, ZBTB25, SNX10, MSL3, ZNF235, UBC, TMPRSS15, NPEPL1, PSPC1, EPB41, PITPNC1, LGI4, POM121, CCR7, TJP3, ARMCX3, RPS18, FBXO34, FXR2, SLC30A9, CDCA8, DGKH, DOCK11, MYO1D, FARS2, STX6, TMEM268, PICALM, SQSTM1, PPA2, TMOD3, ANKIB1, MAN1A1, UNK, H2AX, CH25H, CSF2, LRRC2, NUDCD3, NIPAL3, N4BP2L2, SEC24D, MACF1, SRGN, GNA12, SMCO2, HRAS, CBR4, LIX1, TANK, SSR2, ACSS3, NCOA7, NPTX2, USP37, IPMK, TYMS, AGO3, MAP2K6, TOMM6, PRRC2A, EIF1AD, COLGALT2, ISOC2, NEDD9, FFAR4, C9orf72, UBE2H, ZNF430, MCPH1, KLF12, PPP1R8, STAMBP, GBP1, MMP24, BRWD3, CALM2, ZNF160, RUBCN, RPS4X, WDR59, VEGFB, CHST12, CXCL17, TIGD6, DPM3, PPIA, STARD7, LEPROTL1, IL33R, CA2, LIF, EID2B, TVP23B, TNFAIP2, UBE2G2, ESYT3, NDUFA2, CCDC91, RNF149, GPR155, PTPN3, PPM1L, ARL6IP6, SSBP2, SOD1, TGFBR1, LSM5, TCP11L1, MEAK7, IRAK4, COASY, GNLY, DEAF1, S1PR2, SEC61G, CCNH, SCRG1, SPPL2A, MCTP2, NCOA1, ADGRA3, STAG3, GRHPR, ZNF358, IL24, KANSL2, UBASH3B, PRR5, IGSF6, ATE1, NEK7, CATSPER2, POLR2I, CCSER2, TANC1, KDM5B, TBC1D20, MSN, L3MBTL3, GTF3C3, DENND1B, BZW1, MITD1, RTP4, MKLN1, ABI3BP, ARHGAP26, ATP5IF1, PPP1R12A, MLH1, HNRNPDL, VPS36, COX7B, CATSPERG, PDCL3, PJA1, TRPV2, NGB, RICTOR, LGALS9, NSD1, GEMIN4, STIM2, PODXL2, RNLS, QRICH1, ALOX5AP, TTC3, PLAUR, EIF5B, COA7, GLCCI1, SLC39A11, PDCD5, FAR1, ITSN1, NUP155, ANXA4, INSR, SPIN1, ZNF121, GIMAP7, XYLT2, GSAP, FASN, ANKRD36, CCDC18, NR4A1, APOC1, ATP5MK, TSC22D1, C1orf54, SGSM1, TMEM60, ADGRA2, COX6C, CHM, RIN3, EGLN2, HEXIM1, SLC37A1, RPL36A, EEPD1, TAFA1, CUBN, SPI1, RPS6KA3, ADAM8, NRDC, SEPTIN6, KDM7A, INPP4A, KANTR, UMAD1, NDUFA3, SF3B1, CSGALNACT2, HMGN2, FOCAD, PECAM1, XRN1, UBE3C, LLGL2, GBF1, CSTF2, PPFIBP1, PYURF, MIB1, AGPS, ICE2, TC2N, INHBA, ATG101, PBDC1, RPL10A, TMC3, PRDX1, RESF1, UBQLN4, EIF4B, YWHAQ, ARHGAP12, RACK1, RHOQ, EEF2, LASP1, BTRC, STMN1, LGR4, DIO1, TTC17, EFCAB14, ANKRD13C, UNC93B1, TLR9, DCP1A, RNF144A, KRTCAP2, TRIB1, TFDP2, SUPT5H, MAN2A2, SLC27A4, BRINP3, MOCS1, NOC2L, RNASEK, PFKP, DCLK1, EIF2AK3, CD244, TJP1, ZNF141, SNU13, H3-3B, C4orf46, CXCL10, SEC24C, RPL39, RNF169, UPP2, RAB5A, IL18RAP, RNF43, SMG5, RAB5IF, SMKR1, IRF8, ZNF397, RTRAF, ZDHHC17, NAXE, NOP16, KNDC1, CRACR2A, NNT, COG5, GTF2A2, ZNF668, TPM3, DHX58, ITCH, TGFBR2, RASAL1, ALG9, SUMO2, SEL1L, EAPP, MMRN1, DHRS4L2, PSME3IP1, RHOD, CDC7, SCMH1, FGFBP3, IL5, IMMP2L, YARS2, PDRG1, ST8SIA4, ITPR2, TSC22D2, PDK3, RAB2A, RTF1, PRR13, DPH7, RAD18, BDH2, DUSP16, RPS3A, TPST2, NF1, TYW1, MUL1, EPHB6, CD55, PPP2R3B, HYAL1, LSM3, ADAMTS2, CCDC196, PARP3, ECM2, CLIC3, ACSL3, PHF23, RPL37, NLRC3, NCOR2, H2AZ2, PAQR3, KIAA1328, CD96, CLYBL, CNR2, GLIS3, C20orf203, UQCR11, ARMH4, PRPF8, P2RY13, DIAPH1, SERPINB2, TBL1XR1, HYCC2, PARP4, TMSB4X, CTLA4, RAB3D, DDIT4, ITPR1, ARL13A, GPCPD1, MAP1LC3A, PSME4, AGO4, ITGB3BP, HMGN1, ISCU, PKD2L2, ATP1B2, RANBP9, C22orf39, THOC5, PI4K2B, NSMCE3, APOA1, BAIAP2, PSMB3, PHPT1, CTNND1, MDM4, MVB12B, TBC1D1, BTBD9, SPC24, CARD8, SKAP1, FAM153A, NIFK, BAX, ARHGAP18, CASP2, TNRC6A, TMEM39A, FNIP2, NGRN, SLC25A12, ZFP69B, RO60, NEU3, PHACTR2, SIK3, PASK, SYNRG, MBTPS1, AK4, PABPN1, KDELR2, FBXL17, TSPAN33, SSNA1, EDEM3, PTDSS1, SLC66A1, SPPL3, ZNF736, PDE7A, VPS33A, SAT2, PIBF1, MRPL46, STAT5A, PHF8, KAT6B, MAN1A2, CRTAC1, SLC7A11, TRMT61A, ATXN2L, ITGAL, TM7SF3, SOD2, ENY2, RPL4, SETMAR, STAMBPL1, ZBTB5, ODC1, ORC5, CPLX1, SPG11, BBS9, CSRNP1, SMC5, NAP1L4, SLFN12L, AGTPBP1, SENP7, KLHL2, JAKMIP2, IDE, MRPL32, THADA, CD83, ZNF763, ZMYM4, CRYBG1, CNPY3, AKAP19, PIM2, DLD, NAE1, LRRC23, HTRA4, TOMM5, QTMAN, ITGA6, RPL10, UTRN, FREM1, FBXO10, ADGRG3, DECR1, USPL1, HIP1, SARDH, ABR, ERC1, PSMC3, SETD5, NAA38, ZNF827, ABHD15, STAG1, AMZ1, SELENOK, HCST, CDC73, ZFYVE9, RBL2, MLLT3, GABARAP, ADAM12, FBXL20, LMTK2, PRKCG, TDP1, THAP6, COG2, C11orf98, OFD1, SOS2, TERF2, KLC4, TAFA2, SPATA21, GSDMB, MTX2, RPL7A, BRINP1, CPNE9, UBAP1, C1QBP, ST8SIA1, NICOL1, ZBTB4, TPRG1, OSBPL8, UGDH, CLEC12A, USP35, TSPAN14, LAGE3, USP9Y, ERN1, ZFTA, WDR81, ATXN7L1, CEMIP2, ATP2B4, GPT2, DICER1, CYRIB, CUX1, ZNF599, CPSF4, CALD1, RRAS2, PIK3CG, MINK1, CSF2RB, PSTPIP2, FAM186A, IRF9, NUGGC, SCLT1, WDR26, RPL26L1, MCCC2, USP54, SLFN12, PAM, POLR3B, CEP128, DNM3, POLR2L, DOCK7, KLHL4, RPP25, MSI2, RANBP2, TTC27, WWP1, TMEM87B, TRAF4, CREBBP, UQCRQ, GATAD1, ATP6V0C, RPL29, TCF20, ERBIN, SLIRP, TRMT112, PRPF4, RNF19A, PARP15, COX17, CTNNA1, B4GALT4, MBD2, IL18R1, RIMOC1, UBAC2, ANKRD13D, SCRN1, VWA8, XPNPEP1, RALGAPA1, RGS1, THRA, RBM42, ZBED4, CACNA1A, LARP4, KATNIP, SEC23A, TMEM25, TEC, TRAPPC10, PTPRC, GPR68, PACSIN2, FNBP1, MSL1, ADK, ENTPD4, PHIP, ZKSCAN1, HSD17B11, IL20RB, SAT1, CCDC136, GRAMD1B, CLIP4, WDR37, ANKUB1, CABLES2, SCYL2, EFR3A, TTC39B, CLASP2, ATOSA, UBTF, CHD7, SOS1, NABP2, PSME2, TSPAN5, SLC39A13, ZNF691, ATP5F1B, ELK4, BAZ2A, CRLF3, ATF7IP, ZNF543, GJC2, PIP4P1, PROCR, TATDN1, CCDC146, EMB, ZNF749, HEG1, METTL25, EMC2, NT5DC1, PDS5B, DUT, NCKAP1L, EIF2S3, AKNA, SESN1, RPS6KC1, RNASEH1, IBTK, NDUFB6, ATP10A, DRAP1, DENND6A, MT-ND1, ZNF407, TMEM230, ADGRE5, PPFIA1, OAZ1, UXT, IL15, CAPN1, FLT4, CTCF, CBR1, ZDHHC20, ZNF236, VAV3, ARL4C, OTUD5, GADD45B, DPP10, TMBIM6, RASSF5, TBX19, MAX, TFAP2E, ASXL2, IRF1, AMDHD1, BZW2, SARAF, FUT8, STAU2, ZNF45, PRR29, KDM3B, MRPL34, RASGRP2, FSD2, CDYL, PIK3CB, NR2C2, ZNF799, SLC22A10, SEPTIN2, CCL5, PMS1, SDCCAG8, KIF13B, SPOPL, COMMD9, CDK13, BRCC3, PLXDC2, NIPBL, RPS6KA1, MRPL33, MYCBP2, SLC4A7, PTPRD, TRIM33, MYO18A, GPX2, SMARCAD1, LPP, ATXN7L2, BAZ2B, VGLL4, FAM120A, CDK19, KATNA1, ACTA2, SIDT1, NSUN6, NUDT21, NDUFAF8, ZBTB20, PRKCA, KANSL1, FBXW11, FCHO1, GPRIN3, ZDHHC7, ST6GAL1, TRAPPC8, IFI44L, PCM1, CCNY, SNTG1, SCML4, TENT4B, CHST11, PGRMC2, MT-ND4L, CRYBG3, PRDM1, VARS1, SLAMF7, RPN1, PPARD, ARFIP1, FAM53B, MTPAP, CPNE8, BCORL1, IL21, RPL6, PSMD11, STT3B, TES, PHF6, KIAA0232, ENGASE, NDUFA13, AKAP10, CEP104, UBR1, RPGR, TMCC1, PRKAR1B, RPS3, ASB3, ZXDB, C16orf89, MRPL57, NUP107, TMEM245, CLNS1A, MEIS1, ROCK1, GPX4, WBP1L, DIS3L, SORL1, BEX4, GATA3, DOK1, PCYT1A, ZCCHC14, INPP5D, EXOC4, PTEN, UQCRC2, IFITM1, TOGARAM2, TAOK1, SLC2A3, PRKCZ, ZNF786, ARL15, RIC8B, SERF2, SCAND1, GALNT17, IL2RA, BRI3, GAP43, SPOUT1, TEKTIP1, FBXW7, PHYKPL, RPS15, N4BP2, TUBG1, AOPEP, UBXN2B, KIAA0825, C11orf42, UAP1L1, POLR2H, EVA1C, STX4, SPTLC2, ASAP3, RPRD1A, MEAF6, ARSA, MT-ND3, SLC35B2, CNIH4, FLVCR1, SPIDR, PIK3CD, VPS39, MTSS1, MTFR1, AHCYL2, ATAD2B, NUCLEOLIN, STK39, SLC35D1, USP48, DUSP2, ARHGAP15, DNAJC27, TRIM56, LRP4, CSTPP1, KCTD13, COPS4, SYT11, SUSD5, ZNF708, HUWE1, MYL12B, CERT1, SLC35A2, B2M, BPGM, EXT1, EIF2AK4, ULK4, OPRM1, CYP7B1, HLA-DRB1, GAN, INTS14, ABCD2, NDUFAB1, FBXO28, C3orf49, GFER, PAFAH1B1, LCP2, TNFRSF21, TMCO1, GEMIN6, HYOU1, DDI2, CCNL1, RUNX2, KIF2A, SLC7A6, ANKRD10, OOEP, MTRES1, SLFN11, CHCHD2, MARCKSL1, CLEC16A, ETFA, MTX1, CREB3L2, SCAPER, THAP2, SRP14, AFTPH, UNKL, MPPED2, RNF19B, B4GALNT1, PRKCH, KMT2C, PIK3R5, TMEM41B, RUNX1, CDC42EP3, SEPTIN9, H2BC5, FGGY, TAF9, DOCK10, FOSL2, PIK3AP1, GIGYF2, MOB3B, UBE2E3, PACS1, SEMA7A, PPP1R9A, ARHGAP31, MDM2, COL10A1, RBMS1, ANKRD13A, SLC35A5, MTA3, FBN2, SF3A3, PDE3B, DPYD, PARK7, CHCHD3, APPL2, OR51M1, AKAP17A, ATXN1, PLEKHG3, SLC25A13, BPTF, DENND2C, MON2, RPS10, SMARCA2, PHTF2, BDP1, PTCH1, SHISAL2B, CAMK1, SRGAP2C, SYMPK, ATXN7, DCXR, PCDHGA6, SNRPB, ARSB, SNRPB2, LIN52, BCL2L11, MOSPD1, ZNF790, DTL, UBA5, HMGB1, SIGIRR, OR2L2, ANKRD36C, ARHGAP11B, FTO, TMED8, TBC1D2, BICD1, RFFL, PTPRA, CFAP418, SLC6A6, SND1, EVL, H3-3A, POLR2J, NDUFAF4, ATP6V0E1, BCL2L13, EMSY, FTL, MYH9, AARS1, YEATS2, NFKB1, PRRC2B, CYC1, ZNHIT6, TMEM71, ZBTB46, MAP3K5, HIBCH, CFAP298, PCGF3, CP, C12orf42, PPP1R12B, INTS6, USP7, ACACB, CLOCK, ZSCAN25, MRPL37, TNFAIP8, TRAF2, GNE, MMP16, CHMP2B, RAB1A, EGR1, RAP1GDS1, USP25, CERS6, COX20, IL1A, PCED1B, YWHAB, NDRG3, FAM120AOS, CNBP, CTAGE6, SIRPG, CABIN1, SPOP, MSL2, ELF1, SLC25A1, AHNAK, PRB1, TET3, MAP4K1, POP5, ERH, RHBDD1, PIP4K2A, VPS16, GPN1, TBC1D22A, CELF2, ZNF595, ZNF155, TCP11L2, SELENOH, TNIP2, TMEM65, UTY, MAP3K8, MYBL1, TSR1, EGLN3, KCNC1, CCND2, TXK, FAM13A, GLMN, CLCN3, PNPT1, METTL16, RFX7, TMEM156, MED13L, CMSS1, ALG11, ALAD, POMK, MICOS10, TAOK2, GALC, PRKG2, MRPL10, PLCB1, CD276, EIF3J, SNAPC3, DDX21, EP300, GNB1, C19orf53, STK24, BLOC1S4, DSEL, NEURL4, CHMP1B, NAA50, TCEAL4, HDAC4, PDE7B, NCOA3, MRPL51, CD81, USO1, LARP4B, DDX56, ASH1L, ESR2, SPEF2, PHF5A, PHC3, SUSD6, SLC25A30, MAP4K4, FAF2, CEP85L, MEGF9, TMEM91, STX7, SRRM1, FMO4, LCORL, CTBS, ENOSF1, FAM168A, ELMOD2, UQCR10, ZNF572, HLA-DPB1, UBALD2, UBE2Q1, VPS13D, ZFP28, ELAPOR1, PEA15, CAPRIN1, SH3KBP1, PIK3R6, ZMYM1, AHRR, NOD1, SP100, MNAT1, DNAJB6, PARP1, TXN, GLS, PSMA7, SPAG4, TNPO1, MRPL44, RIOK1, SHANK2, CTHRC1, EHBP1L1, TMEM116, RPL27A, ERFL, HPS3, ABCA5, SPTSSB, RPS29, ATP2B1, APTX, OGT, NKAIN2, WIZ, ACLY, HERC3, NFAT5, PPP3CA, ILKAP, DCAF6, DDX42, PTK2B, CEP350, CREM, MCAM, RPS27, TGIF1, KAT8, BICRAL, SNRPD3, PKN2, PCGF5, RBM6, ZNF91, RBMX, KLHL24, ARL6, CTSB, CCR6, ZNF552, SEC31B, TUBD1, TRPA1, CHCHD7, ENPEP, JMJD1C, NUBPL, NELFE, RAN, RNPC3, VPS13B, IFT46, WASHC4, PDE8A, CD34, B3GALT2, NDUFA5, MTM1, MX1, BIRC6, RPS5, CLPX, SUGP2, MPHOSPH9, CDCA7, BCAS3, NDUFC2, PPP3R1, LIAS, TSPAN9, COX6A1, POU2F1, UGGT1, ARPC3, ACSS2, PHF3, CDK17, CPVL, TNNC2, H1-10, PLEKHA3, ITGA1, AHR, PLEC, SLC17A5, UST, MTG1, TTN, PSMA2, CD28, UBE2K, RND3, UVRAG, RMND1, NDUFA1, PDHX, NDUFS5, MORF4L1, SPDYE6, LRRC58, MRPL42, OPN3, OXLD1, OSBPL9, ODF2L, MT-ND2, ME1, MAST3, ILRUN, TNRC6C, ARPC1A, PSMB1, ARL17B, MON1B, CORO7, EIF1B, CALR, IFITM2, CLASP1, KDM5D, JTB, MRPL52, STX8, TSHZ2, FTH1, ANKRD61, PRRT3, CPEB3, DNAJA1, NME4, ZNRF2, SFTPB, RIOK2, ZNF536, C8orf58, GRIK1, NOP10, MTMR2, FUNDC2, RPS15A, ANP32E, RPL15, HDX, ADH4, INPP5B, PRMT9, ATP5MF, DHRSX, SLC25A4, STAU1, RTL8C, P4HA1, ARMH3, HELB, IFITM3, ZEB2, YES1, MTPN, PLXNA3, RAD17, LMAN1, LFNG, DOCK6, HAUS2, ROCK2, ASB11, DNAJB13, ID1, SPON2, NDUFS6, SLC35F2, ANKRD11, SLC13A4, NUP214, CDC42SE2, ANKAR, TSLP, MTLN, PDSS1, CXCL1, CSMD2, PSMD13, TMCC3, ST6GALNAC2, EMC8, ELOB, AGFG1, DTNB, LAPTM5, VPS13C, LDLRAD4, RAB13, RIPK1, GALNT10, CBX3, GAK, ADAMTS17, PTBP2, RC3H2, TMPRSS3, PHF21B, TAS1R1, KMT2A, NEGR1, MRPL54, TRIM37, RABEP1, FAM78A, PUM2, SUB1, STRAP, CMTM7, TENT2, RPH3AL, PPIL6, RASA2, KIR2DL4, ARIH1, ELMO1, GMPPB, NSMAF, FOXK1, DROSHA, PWWP2A, NRIP1, KIF3A, CCNYL1, RAB27A, RSPH1, SLC9A3, SLC60A2, C9orf78, FYB1, RBM38, SEM1, CBFB, LIMD1, FUZ, SAFB2, DGKB, SIK1, TADA2B, GNG5, MYL6, KIF9, PDK1, MYT1, EFTUD2, CMC1, TMEM229B, SBF2, PRKAB1, KIFAP3, EFHD2, GDF11, WWP2, SENP5, SLC4A10, KCTD11, NDUFA6, VDR, EDIL3, KMT5C, RCOR1, HPCAL1, EIF2D, ANO6, CDK7, PDE5A, HLA-DRA, SRSF5, ATP7B, LUZP1, RPS6, RIPOR2, RPL17, CC2D2A, REXO4, UBB, PNRC1, INTS6L, GZMB, ELP1, HTT, SAXO6, ATM, H6PD, CDK6, DENND1A, ZNF587, GMIP, RHOF, GRB2, RPSA, RAB11A, RPS26, PRKCQ, TRAPPC12, CFAP57, PLB1, WNT7A, ATP8A1, LYAR, DDX11, UBA6, IFT20, ATP5MJ, SCFD1, NCK1, NHERF2, SNRPG, ECD, PPP3CB, SSBP3, ZDHHC18, CRB2, RABAC1, EIF6, NIN, INTS4, CTNNB1, SYNE2, ZRANB1, RPS9, ELOVL6, ZNF713, DBI, PLPP1, SFXN4, GRIN2C, CCDC83, DCTN6, MMGT1, DNAJC15, SMYD3, ZC3H12B, AJM1, JOSD1, RPS16, BTBD7, MOB3A, HIRA, METRNL, ZNF33B, CBFA2T2, SSH1, BIN2, CTH, MARF1, SLC43A1, LRRC70, PPM1B, XRCC4, OVGP1, SMIM14, RPL23A, MYO9A, CELF1, ZNF665, S100A10, AP3B1, N4BP1, REL, WDFY2, SNX30, OGA, MDP1, GRAP, EEF1B2, BLOC1S1, SMG1, GON4L, ATP5PD, FEM1B, MPG, RPL36, STK32B, HMGB3, ILF2, RSU1, PIAS1, TGIF2, PAPOLG, ATP11B, CCND3, MAP3K20, ATP2C1, PTMA, STAT1, SLAMF6, SGK2, DENND4A, TOMM7, SGSM2, PHKB, CHD1, CAT, RIN2, PAK1IP1, ZNF606, PHLPP1, RBM8A, ITGA4, C2CD3, GALNTL6, CAMSAP3, RTKN, UCP3, GSK3B, NAAA, DGLUCY, RECK, MAP4K5, RILPL2, PCMTD1, FBXO38, NFATC3, USP4, ALOX12B, DDX5, DDHD1, PLAGL1, DGKZ, ARMC2, GOLPH3L, AP5S1, H2AZ1, DAPK2, TMEM129, TXNDC11, ATP5MC3, SSB, GPR174, ABCC5, ANO5, ENSA, ARL6IP1, H2AC19, HNRNPAB, C10orf88, C1RL, FOXO1, PIAS2, SUCLG2, GZMK, ATMIN, BAP1, PRKCD, DSTYK, CASK, LMF1, LCOR, UBR3, COX5B, EPS15, NXPE1, JAK1, CD48, ADAM10, RBPJ, COA3, GALK2, DYNLL1, BRD2, SLC35A3, ZDHHC13, GLG1, GPR39, FBXO22, UBQLN2, SCAF4, IWS1, SNTB2, BTF3, ATG7, PIGM, BABAM2, ANKRD28, ABCB7, RANBP3L, CXCL8, CIAO2B, XYLT1, RINT1, ITPRID2, RYK, PCNX4, ZNF652, SNRPF, TOB1, ATF6, MGAT5, EIF2B4, ACOX1, ZNF182, RPL35, EEF1D, FYN, DDT, RAPGEF1, DDX3Y, AKT3, H1-2, CALM1, CLCN6, UBE2S, WNK2, THEMIS, ARID3A, MRTFA, IK, DLEC1, ALDH16A1, ZNF653, PDE4DIP, MAPK14, ULK3, F10, PTAR1, COX7A2, NF2, GTF2E2, DUSP10, MAP3K11, SPDYE2B, BRIP1, TRMT11, IL4R, LPCAT3, SLC44A2, CD69, DNAJC8, ESYT2, CCNC, XPO1, AMBRA1, DBR1, CSDE1, ITK, HNRNPM, WNT4, EML4, PDGFC, UPF3B, TNIP1, TMA7, TMEM35B, AXL, STK38L, CHST7, UBASH3A, NPIPB5, CD7, PIGN, IDH1, CEP192, ZNF497, EMC7, ADNP, RFESD, RSL24D1, TRPC1, CBLB, PFN1, USP34, ATP2A2, TNKS, CACUL1, SAMD3, CIMIP5, VMO1, ZNF512, H2BC13, THAP11, AHSP, UQCRB, CASP9, MINDY2, SPCS1, PTPRS, EXOC6B, MTMR4, ZNF669, KDM4C, SOCS1, PARP8, ENPP1, CCDC88C, NFKBID, FBXL13, SNX25, DNAJC3, ADAMTSL1, FNTB, ZNF274, DOCK2, RPL8, ZBTB45, ASB2, SLC9A9, TUT4, THOC7, PTPMT1, C1GALT1, RPAP2, DAP3, ZNF804B, TNS3, CYFIP2, PDE4A, TLK1, POMT1, HNRNPA1, FRYL, MT2A, RPS2, GPR107, OXR1, SPATA32, MTR, MMS22L, ANKRD12, TXNDC17, CHD9, IMP3, DDX6, CHFR, VPS4A, SMIM10L1, PROSER2, TRAPPC9, MBD5, ATF7IP2, RAB29, TIAM1, SIRT3, HNRNPA0, NBEA, TRIP12, ZNF878, UBR5, SCD5, VPS41, CLBA1, ARFGEF2, PIK3CA, FAF1, TPCN2, MBNL3, USP9X, TSEN15, GRK3, GASK1B, ACAP1, H4C3, XIAP, HERC4, RHOBTB3, ARNT, GRK2, CCNI, HYCC1, RORA, NAV2, PPP6R3, MFSD6, RASGRP1, AEBP2, PRKACA, NSMCE2, PHF21A, ASTN2, KIF4A, PRRG4, DTHD1, STRN3, TARBP1, RPL36AL, MFN1, CEP20, PPP2R2B, FITM2, TRERF1, NDC1, TMEM181, CD37, INTS2, LIME1, RBM10, GPATCH2, SERGEF, CCDC174, MED13, RNF34, RBFOX1, MFHAS1, TOX, AAK1, PRSS53, NLRP1, NDUFV2, ZFYVE28, BTN3A1, MBOAT1, SMAD3, RALGAPA2, PDS5A, PLEK, STX5, AUTS2, TMSB10, DYNC2H1, ZNF510, PRPF3, EIF4A1, BCKDHB, ACSL1, SKA3, FAM149B1, CUL3, ACCS, ZC3H6, PKIA, TUBGCP4, NDUFA11, NDUFS8, HERC1, ZMPSTE24, LCP1, NCBP2AS2, ENDOG, ARID1B, BMP2K, GRAP2, CADM4, POFUT4, CARD11, BEX2, CSTB, WDR75, ANKRD36B, INTS9, TNFRSF10D, PTBP3, SEMA3A, MAP1A, ZNF638, NUP133, TRIR, MMP12, SGCE, CDC14A, CD2, PRDX5, DNAAF9, DNAJC24, CARS2, SETX, CSNK2B, LYG2, MAGOH, FRS2, RABGAP1L, LPXN, HECTD1, SS18L2, POU2F2, SSH2, TCHP, CAMK2G, TMEM70, GGN, ZYG11B, PSMD9, EIF4G3, RAD54L2, C2CD4A, SMAD2, ZNF276, TNKS2, WWOX, GAB3, RUSF1, CYP3A7, STK10, UTP11, SAMTOR, CAMK4, COL28A1, RHD, VOPP1, TSC22D3, MRPL1, DAB1, RAPGEF2, GCA, CFH, AGAP1, MFSD8, RPS27L, WNT6, GNAS, LRIG1, BIN3, RPL3, SEC11C, B4GALT2, CHD2, NR1D2, ADCY7, ESCO2, APEX1, MT-ATP8, BEX3, PLCG1, ATP5ME, PAN3, LRIG2, WIPF1, SP3, ATR, PTPN22, DAD1, JUN, JAML, CACNB2, CREB1, LSM1, REPS2, SVIP, MED4, MRPS17, PSME1, SCAMP1, SLC25A23, SYF2, ATRNL1, CRTAM, GCNT2, S100A4, DCUN1D2, ATXN2, ZFAND3, ZMYND11, TTLL12, NSD2, ZNF467, RCHY1, NUP58, LRCH3, CDC26, LRP8, PTGDS, REPS1, QSOX2, KRT10, ANO4, ARHGEF19, VPS53, DIP2C, PAG1, SLC16A6, PRPF18, POPDC2, POLE3, CXCL9, RAB3GAP2, EEF1A1, PKM, MAPK8IP3, KLRK1, FAM13B, METTL26, EEF1G, WNK1, SELL, NLRP3, C1orf198, TMUB2, SLC30A7, RPLP0, SUPT4H1, ABCG1, CCDC85C, MTMR3, NFXL1, SELENOI, FAM110A, TAB2, MAK, ACSM6, VPS8, ZKSCAN8, ERBB4, RNF38, ROMO1, TMEM161A, EXOSC6, RNF115, PET100, PPP1R16B, EPHX1, RERE, YPEL1, METTL15, BMF, GNPNAT1, GIGYF1, EIF2B5, COP1, KCTD20, PLEKHA2, TWNK, GCNT7, ULBP2, CRIM1, USF1, CHRNA6, PCNX2, ZNF440, CHRAC1, IQGAP1, EIF1, RPL19, ZNF609, WAC, TBC1D5, RB1, PDSS2, USP24, REV3L, COPS9, SUMO1, ABCC1, PRKCE, ABHD3, SHOC1, COA1, EIF3E, TRMT10B, MCF2L2, MBNL1, GDPD5, DPP8, ATP6V1G1, COX7C, RSF1, CDC42, HMGXB4, EEF1AKMT2, ARB2A, KPNB1, DNHD1, NMT2, PIGB, MDFIC, WDR64, GRAMD1A, ARHGEF6, GSDMD, IFT172, KRABD2, NOP53, SEC22A, ZC3H12A

Column: mmc3.xlsx-Table_S3-Unnamed_21
Genes (914): PSMB8, MKNK1, BASP1, KTN1, SLC35D2, PATL2, ITGA3, GADD45GIP1, STX18, IRF7, MYO9B, RTKN2, NUCLEOLIN, ABRAXAS1, RBM7, FAM120B, PRPF31, RPS14, MALSU1, MOB2, VPS8, YJEFN3, DNM1, ALDH16A1, HLA-E, POMP, EXTL2, ZNF765, SLC2A3, LAMP3, OSBPL3, CCL3L1, MRM3, CCDC71, MACO1, FURIN, HTR4, DCTN5, BTF3L4, RAB3B, PTDSS1, SDF4, SS18L1, OSM, SECTM1, ZNF850, RASAL2, ANKRD37, RRAS2, CTH, VPS53, ZNF281, KCNN3, NECAP2, IQSEC2, KLF4, MTERF2, FAF1, HMG20B, IMMP2L, RNF5, WDR5, EIF2A, NEK4, CLIC1, PRDX4, INTS6L, HERC3, BIN2, TMEM120A, STRN4, LPCAT4, ZBTB17, ZNF267, STARD9, CLUH, CCDC191, CWF19L2, SAFB, NFKBID, COPS5, LAMB1, ANKRD49, SLC44A1, KIF21A, ARFGEF3, TMEM11, STAMBPL1, SCRN1, ADAMTSL5, CD302, SPIDR, EEF1B2, PPFIBP2, DIDO1, BST2, ATP2B1, APOM, INPP4A, IFI30, PATL1, GTF2A2, SNRK, CYRIA, TUBGCP3, EMC3, TKTL1, FBL, MEA1, SNAI1, HAVCR2, TIMM13, PSMD14, RPS9, TRAPPC13, IL17RA, TAP1, GBP5, SEL1L3, ZNF25, ARHGAP1, ANKRD36, ZNF593, SANBR, FBXO32, CXXC5, DYNLT3, COPB2, TMTC4, PDPR, ROMO1, CABLES1, RBM47, ERC1, LMO4, EIF2B2, HEY2, HELB, ATRIP, OGT, ZNF581, SLC35D4, UCHL3, HEMK2, TMEM43, ZMPSTE24, PSMC3, MAPK12, FUCA2, KAZN, CEP89, TM9SF4, BPGM, NCBP2AS2, IFITM3, JADE2, KLF8, USP18, MTCP1, ICAM3, SASS6, IBTK, PTAR1, MRPL20, TAF12, UBE3C, YARS1, RPL13A, CBR3, C3orf70, GHDC, SMARCAD1, MBNL2, CIBAR1, MLLT1, SLC39A9, RALB, RPS6, WNT5B, IFI6, DIP2B, DCAF10, CD274, GSR, ZFP36, ELP5, PCDHGA10, EDDM13, FAS, RHOA, CIB1, OPTN, GCFC2, PSMD5, NIBAN1, PLAAT4, TRPV1, KLHL2, HACD3, IFI16, KHK, BLOC1S4, C11orf58, MTMR8, PIM3, TNFSF10, VDR, SLC10A7, ID2, CHST11, JCHAIN, EEF1G, OPN1SW, DAP, TOMM70, CAV2, TUBA1B, SMAD1, FAAH2, GNE, SPAG4, MRI1, STEAP1B, PEBP1, MRPL4, NUCB2, CYCS, JAML, PMS1, ZNF215, KMT2D, PSMA6, NUDT16, RBM4, SSBP4, COX4I1, ESRRG, MPP3, PIAS4, USP54, HMGN1, SAE1, KLHL42, TNFSF12, SAT1, PSMA4, CDC42EP1, LAP3, IRF2BPL, ADGRL2, SIL1, YTHDF3, MT-CO2, RAB5IF, SAMD9L, IL4I1, ANGPTL1, CDV3, SGCE, GPS2, OGFRL1, NDUFC2, DNAH11, OGG1, OBSL1, GABARAPL1, ANO9, EFCAB7, EAPP, AHSA1, ARHGAP18, ELOF1, CRLF1, SEMA4A, PSMD6, DNM2, ISG15, KCTD6, CLDN20, STAU1, GSTO1, ZC3H7A, C12orf60, TTC27, TLR9, RPL10A, XRCC4, GAMT, PEF1, RPL3, GBP2, CKAP5, BAG3, GRIK4, RYR2, RNF19B, FRG1, TBL1XR1, ASAH1, PSMD2, PIK3CG, ARID5A, MRPS33, MACROD2, EEF1E1, SLC4A10, TMEM65, AIDA, EBAG9, RXYLT1, STAT1, PPIE, AGAP3, SH3KBP1, SRC, EIF2AK2, LMTK3, SFXN1, HIP1, SLC49A4, CLVS1, EFCAB10, NSF, DNAAF5, TMEM185B, GREB1, RPS8, SLC39A11, CREB3L2, NDUFC1, SHOC2, ZSCAN26, SART1, C8orf82, AFDN, ARSA, MED31, RPS10-NUDT3, CDRT4, CRYBA4, SQSTM1, ANKRA2, MOB1A, HERC5, PPARA, SACS, KLRC2, NEDD4L, SOCS3, DIO2, SENP2, FNBP1, EYA4, USP16, TNRC18, MICU1, AFF2, NCR3LG1, POMT1, PRKAG2, DFFB, EXTL3, ANKRD23, DLL1, SYNGR3, DZANK1, CNNM2, PSMB9, ZNF677, UBE2D4, RPS19, CMC2, EML6, AKT1, CTSH, ZNF512, ADA2, HMGCR, FAM53C, TAPBPL, FKBP14, TWNK, ALOX5AP, TMEM234, DCBLD2, FAM76B, SSR4, SHLD1, ZMYM3, CREB3, CEP192, RRP15, ATP5ME, SEC11C, PEAK3, RPL21, PDS5B, XRN1, PSME3IP1, SUMF1, C5orf24, RNASET2, LFNG, PSENEN, MARK4, MAP3K1, TANC1, SHMT2, ASMTL, JUND, DPM3, FARP2, NDUFA5, PACSIN1, PSMC1, SLC6A9, PFN1, USP32, CALU, PDIA5, NOTCH2, APPL2, PTCD3, PDLIM3, UBLCP1, EEIG2, PI4KA, LAMTOR1, CFAP96, RPS4X, MCM3, NEDD4, ERICH1, CCDC85C, APOL3, PRKCA, CD2AP, TIMP2, ARMCX2, MX2, NCK1, PCNX2, TMEM86A, PSMD13, IFI35, ANKRD28, MRPS16, DTX2, SEMA6A, MGMT, CSTPP1, TMEM273, MIA3, PA2G4, APOL2, CBX4, ISOC1, CYP51A1, ESF1, THOC3, RPS23, ITGB7, PXDNL, GTF3C4, SCAF11, PTPDC1, ZNF791, IAH1, ZNF799, NIN, RPL13, THAP3, SEC22A, ZSCAN32, OAS2, PGBD2, ZNF17, UQCC4, RAB35, RPS11, FUZ, RNF44, STAG2, DDX1, CLNS1A, FBXO16, TPT1, IGIP, ZBTB14, POLL, DNTTIP2, ZNF768, LMBRD1, BCAT2, ZNF652, MACC1, ZNG1F, FBXO28, ARHGEF12, AAMP, CSGALNACT1, PDRG1, MROH1, CCDC71L, GTF3C6, POLRMT, MCF2L, COX7B, CHEK1, LYSET, IGFBP6, OFD1, TRIM22, PSMB10, TALDO1, ARMC9, EEF1D, ATXN1, SSBP1, EVC2, RIOK3, ZNF451, RPLP1, RBM26, CEP350, ATM, SLC25A45, GALK2, LTO1, SPATA1, MTHFSD, APAF1, SURF2, FBXO6, SMOC1, ASS1, NFE2L1, NT5C3A, DHX36, INPP5B, ZNF609, COL9A3, PRB1, CPQ, PLEC, PPP1R3B, MSRB1, VPS13B, AK6, SNAPC1, PURA, PDIA6, SYNGR2, PEX39, ATP6AP2, LIPI, C1orf216, UBL5, SEC62, CCL20, ACAP1, CTDNEP1, PI4K2A, SLC35G2, SLC38A4, PSMB3, G3BP1, ANKRD46, IREB2, NDUFA6, RNF125, CLPX, ZDHHC24, RHBDD3, TP53INP1, DNHD1, STOML2, RACK1, CEPT1, MBD3, ZW10, THSD4, LHFPL4, ITGA8, CLPP, BTN2A1, MYO5C, PIK3C2A, PHLDA2, MT-ND3, SOAT1, AACS, C12orf57, ZNF773, AFF3, ZMIZ1, REST, ANXA7, MAML2, SRXN1, RNASEL, RALGAPA2, MKX, TFEC, CHAF1A, SEC24D, STPG4, GOLGA2, LRP10, ISG20, MRPS18C, GNB1, IFIT5, SLC25A47, LMBR1, SYNJ2BP, TRUB1, NUB1, TMEM116, CCNC, PROCR, LRRC49, HEATR5A, LCA5, RPS2, CCDC88A, IST1, SLC25A36, DNAAF9, ABCC1, RPL35, IRF1, MTOR, NDUFA10, FUBP3, XYLT1, PWWP2A, SNRPG, XBP1, NSUN7, NDUFS8, RPL37, ZNF672, H3-3B, RPLP2, ZC2HC1A, TMEM192, PSMA5, TNKS, CHPF, SMIM20, GLIPR1L1, MAPK14, MRPL47, ADAR, DDX39B, MSN, IRF2BP2, RABIF, BCL2L2-PABPN1, SEC63, PSMB1, C21orf91, SERINC1, CEP70, GPLD1, ASPHD2, TMEM106A, LY86, RPS18, DLEC1, HMGN2, C2CD2L, IGF1R, UBXN2B, SAMD12, ZNF630, TMEM263, DSN1, RASA3, RPS3A, DCTN3, ZBTB45, GNB2, CNBP, GPR137, PLA2G10, XPR1, CPEB4, THAP5, PSMB2, RPL23A, NDUFA11, NAMPT, FCHO1, CD53, SQOR, NUDT6, QTRT1, LEPR, AP4M1, AIFM2, CDK16, CRBN, ZNRF2, S100A11, DRC8, C21orf58, HLCS, YKT6, PTPN6, NAGA, ZBTB24, PECAM1, CRKL, CHAC1, IFITM1, RTCA, FUCA1, PSMB6, ICAM1, ADAMTSL1, EPB41L4B, RECK, FBXO31, MYNN, PSMG2, CLASP1, CDKN1A, RGPD8, ZNF212, TRNAU1AP, SDCBP2, CNIH4, KLHL18, PSMD3, CDIP1, UBALD2, ARLN, POLE3, CCDC102A, AQR, RFFL, HIGD2A, RNF216, TATDN1, UCK1, CTSL, PARP9, FBP1, PYURF, ZC3H8, FCSK, YIPF1, MGST3, RBP1, TRIR, TVP23C, INTS7, ZSCAN2, LRP5, RSAD2, SOCS7, RNF213, SLC9A7, MYO9A, PHF20L1, UBR1, TMUB2, NAT1, NBPF12, DYNLT1, ARMCX4, GLIS3, NBEA, DSEL, GBP4, STXBP3, MRPL46, LOC102724594, DBF4, ZNF430, TXN, POU2F2, AHCYL2, IFNG, SRRM1, CACNA1C, EMP3, EDEM1, PTCH2, PARP14, ETV7, CFAP100, CEP128, P2RX7, PPT1, TCF20, SUB1, CNDP2, ZNF780B, BAK1, CD27, TEAD1, ZNF35, HMCES, ZNF350, NOP10, GSG1, PIK3CD, CCDC152, CSRNP2, ZNF584, PIK3R1, RPE, NAA35, CD276, OTUD1, NAGS, TOMM40, DMGDH, GNG5, FASTKD1, SNX30, PDK1, CSNK1G2, RPL10, HNRNPA2B1, CLMB, ETNK1, RGS20, COL4A4, MT-ND4, ABCB7, CLOCK, NSUN2, GBP1, ESR1, TMT1A, UFD1, CRADD, SSPN, PSMA3, CNOT12, SGIP1, SDC1, TBXAS1, PSMA2, C19orf53, BBLN, SYS1, PHF20, SHISAL2A, MX1, HNRNPDL, PPIL4, RAP1GAP, APBB1IP, MRPS22, FLI1, FOCAD, ALPK3, SLC16A14, HAUS3, TFCP2, MINDY1, UGT8, UNKL, C5orf63, TAB3, SVIP, SMIM10L1, ALDH18A1, MMACHC, AIM2, G0S2, USO1, TSNAX, SNRNP27, LOC102724971, MPC2, ZNF500, CYB5R5, ADAM10, NDUFB4, ZNF692, CACNB4, BTD, ZNF646, NAALADL1, FAM228B, ZNF10, PITHD1, ZC3H14, PTGES3, H4C5, DOP1A, TRIM61, RPL15, KEAP1, EML2, ARHGAP17, P4HA1, PSMD1, JMJD4, HINT1, FARP1, PSAT1, RAN, TTC3, MEGF8, TSPAN17, CEP63, RPL37A
